Paper: PMC12663269
Source: Rummagene, which extracts columns of genes from supplementary tables. Genes are given as human symbols even where the study used another organism, and not in the table's order.

Column: 41467_2025_64500_MOESM4_ESM.xlsx-Fig_S17B-Fig_S17B
Genes (33): PSMD7, PSMD2, PSMB2, PSMB3, PSMA4, PSMC5, PSMA3, PSMB4, PSMC6, PSMC1, PSMA6, PSMC4, RPN1, PSMD6, PSMD8, UBC, PSMC2, PSMD11, PSMA7, PSME3, PSMB7, PSMC3, PSMD12, PSMD3, PSMD5, PSMD4, PSMA5, UBE2D3, PSMB1, PSMA1, RPN2, PSMD13, PSMA2

Column: 41467_2025_64500_MOESM4_ESM.xlsx-Fig_S17B-Unnamed_5
Genes (63): UQCRFS1, NDUFB1, COX6C, MT-ATP6, UQCRB, NDUFB7, COX6A2, UQCR10, SLC25A4, SDHB, UQCRC1, COX6B1, MT-CO2, COX11, NDUFA5, MT-CO1, NDUFC2, UQCR11, NDUFS1, NDUFA10, MT-ND3, NDUFS6, UQCRH, COX7A1, SDHA, NDUFA7, NDUFB4, NDUFB2, UQCRQ, NDUFB6, NDUFV2, NDUFA3, NDUFB3, NDUFV1, MT-ATP8, SDHC, NDUFB10, NDUFB5, MT-CO3, COX8A, NDUFS7, NDUFS8, NDUFS4, NDUFA13, NDUFS2, COX7B, NDUFA1, COX15, UQCRC2, COX4I1, NDUFA8, MT-ND4, COX5B, NDUFC1, MT-ND1, COXFA4, NDUFS3, NDUFA9, NDUFB8, NDUFAB1, COX7C, MT-CYB, MT-ND4L
